Source: Rummagene, which extracts columns of genes from supplementary tables. Genes are given as human symbols even where the study used another organism, and not in the table's order.

Genes (102): ACAN, ACP5, ACVRL1, ADGRB3, ADGRE2, ADGRG1, BMP6, BST2, C2, CA2, CCL2, CCN3, CD109, CD164, CD276, CD74, CDCP1, CHI3L1, CLMP, CNDP1, CNTNAP2, CPB1, CPM, CPPED1, CPXM1, CRLF1, CTSS, CXCL1, CXCL16, DBI, DKK1, DPP4, DRAXIN, DSG2, EFNA1, EPHB4, ESM1, F3, FCGR2A, FKBP4, FLT1, FLT3LG, FUCA1, FYB1, GLRX, GPR37, GRN, HMBS, HMOX1, ICAM1, ICAM5, ICOSLG, IFNGR2, IGFBP1, IGFBP4, IL15, IL18R1, IL1R1, IL1RAP, IL36R, LGALS3, LGALS8, LIF, MATN3, MCAM, MET, MMP3, NCAM1, NECTIN2, NMNAT1, NOMO1, NRCAM, NT5E, OSMR, PECAM1, PLAT, PLIN3, PTGDS, PTS, QPCT, ROBO1, ROBO2, ROR1, SCG3, SDC4, SERPINB1, SERPINB6, SHMT1, SIGLEC10, SIRPA, SIRPB1, SLITRK6, SOD2, TEK, TFPI2, THBS2, TNFRSF12A, TNFRSF13C, TNFRSF14, TNFSF14, VCAM1, VWA1
Column: 41380_2026_3777_MOESM1_ESM.docx-1-Gene_Protein

Paper: PMC13736677
